Paper: PMC3532242
Source: Rummagene, which extracts columns of genes from supplementary tables. Genes are given as human symbols even where the study used another organism, and not in the table's order.

Column: 1471-2164-13-540.nxml--Gene_symbol
Caption: if the data from both lines were combined. However, analysing the combined data, at T**5**  List of the 9 differentially expressed genes in white blood cells due to intra-mammary infection with S. aureusT5PTX3DNAJB6S100A8TKDP3EMR1ACVR1BTGM1CD14AMICA1
Genes (9): TGM1, ACVR1B, CD14, TBXT, PTX3, DNAJB6, S100A8, JAML, ADGRE1
